Paper: PMC13706692
Source: Rummagene, which extracts columns of genes from supplementary tables. Genes are given as human symbols even where the study used another organism, and not in the table's order.

Column: v1.xml-Table_3-Interleukin
Genes (5): IL13, IL17A, IL4, IL5, TSLP

Column: v1.xml-Table_7-Parameters; v1.xml-Table_4-Interleukin
Genes (6): IL13, IL17A, IL33, IL4, IL5, TSLP
